Paper: PMC8759291
Gene lists read by software from the paper's tables and supplementary files (Rummagene). Names were converted to human gene symbols, whatever the organism studied; row order is not kept.

Column: 12943_2021_1485_MOESM1_ESM.xlsx-Table_S2-Unnamed_10
Caption: Thirty-nine human glioma tissues and **8**  Additional file 1: Table S1. Genes positively correlated with circNEIL3. Table S2. Interacting proteins identified by circNEIL3 pulldown assays. Table S3. Interacting proteins identified by IGF2BP3 Co-IP assays. Table S4. Genes differentially expressed in circNEIL3 high group. Compared with low group. Table S5. Enriched terms across upregulated genes in circNEIL3 high group. Table S6. Genes differentially expressed in IGF2BP3 high group. Compared with low group in TCGA glioma cohort. Table S7. Enriched terms across upregulated genes in IGF2BP3 high group. Table S8. The detailed clinicopathological characteristics of glioma patients in our local cohort. Table S9. The detailed qRT-PCR primers used in this study. Table S10. The detailed siRNA sequences used in this study. Table S11. The detailed antibody information used in this study
Genes (173): FLG2 ACTC1 ATP5F1B KRT13 ANXA5 ILF3 RTCA TUBB4B EEF1B2 HNRNPA0 PSPC1 CFL1 STRBP TPM3 HSPA9 RPS13 RPL11 NPM3 SNRPB LPL YBX1 PLEC ALDOC MBP HNRNPK CSTA BTN1A1 STAU1 CALML5 MYH9 MYL6 RPL24 DDX3X STK36 RECQL RPLP2 ZG16B RPS3 KRT78 VIM KRT9 QKI KRT5 G3BP2 LRPPRC DLST EEF1D KHSRP GAPDH ATP5F1A TUBA1B ELAVL1 GOT2 G3BP1 CASP14 RPS4X CS DSG1 S100A7 KRT10 SF1 ILF2 IQGAP1 ACACA JUP KRT14 ALDOA RBMX CCT8 FAU PGK1 PTBP1 MYO1C DDX5 MAP1B DHX9 EEF1A1 GFAP HNRNPUL1 MDH2 SLC25A5 KRT1 RPS25 CIRBP PPIB DHX30 PCBP1 ALB SND1 PRRC2A HNRNPR PIP CCT4 TXN CSDE1 EIF2S3 CDSN SERPINB3 FUBP1 S100A9 H2BC21 ACTB FXR1 RPLP0 EEF2 MAP4 NUCLEOLIN H2AC20 HNRNPA3 SFPQ RPL6 HSPB1 CCT6B EEF1G HNRNPU ANXA1 PRKDC CCN1 PKM HNRNPA2B1 S100A8 HSP90AB1 PABPN1 FABP5 TCP1 ANXA2 SYNCRIP RARS1 KRT2 C4A CCT7 HSPA8 HSPA5 DSC1 RPL7A IGF2BP2 FAM120A CKAP4 STRAP CPNE8 FABP3 CCT2 KRT6A ARG1 DDX1 PCBP2 EIF2AK2 HSPE1 ENO1 EZR IGF2BP3 RPL10A CCT6A HDLBP TKT KRT17 NEFL DSP AZGP1 KRT16 ARPC4 RPL14 RPS19 NONO RPS18 NPM1 HNRNPH1 PSMD11 DCD RPL27 CCT3 PRSS3 PRKRA

Column: 12943_2021_1485_MOESM1_ESM.xlsx-Table_S3-Unnamed_35
Genes (208): RAB3GAP1 G3BP2 YWHAE PSMB5 RPS29 RPLP1 MYH14 RPS25 KRT5 FLG2 LGALS3BP SLC25A11 KPLCE YWHAZ MYH9 SLC25A5 SBSN RPS4X HBB PSMA3 STAU1 FAU SEMG1 DMKN KRT15 PNP PRDX2 KRT2 STMN3 ALB KRT10 GFAP TGM1 TUBB H2BC21 MDH2 TGM3 HNRNPA3 KRT6A RPS6 RPS11 HMGA1 HSPA8 PKP1 RPSA CKAP5 RPL10A UCHL1 CSTA ATP5F1B NUFIP2 VIM RPS13 EIF2S1 C4A TPM3 S100A9 FLG DCD RPS20 BLMH NONO SEMG2 ACTBL2 IGF2BP3 RPL12 TUBB2A KRT1 FUS GRN LRRC59 KRT80 KRT14 TPI1 SERPINB12 HAL GAPDH SERPINB3 GSN S100A7 HECTD4 JUP HNRNPA2B1 ACTG1 NUCLEOLIN RPS18 KRT23 YBX1 CSTB CFL1 KRT77 MAP1B RPL13 PRDX1 CALML5 KRT16 FOXK2 RPLP0 CST6 DSP NUDT21 ACTB PIP HNRNPC S100A14 DSC3 IDH1 RPLP2 ALYREF RPS16 HSPE1-MOB4 ARG1 RPL6 CLTC EIF2S3 HMGA2 RPL24 MARCKS RPS8 EIF4E XRCC6 KRT6B AP2A1 CASP14 G3BP1 PKM RPL37A SNRPB NEFL KRT78 HNRNPK ANXA1 RPS19 SNRPE KRT73 IGF2BP2 RPS10 ACTA1 HSPA5 EEF1G H2AC20 RPL7A RPS9 LCN1 HSPB1 TXN GAPDHS SFPQ HSPA9 AZGP1 CDK1 KPNA2 PGK1 MYO1C KPRP RPL4 ANXA2 KRT9 EEF1A1 PABPC4 PLEC HSP90AB1 RPL7 STK40 H1-3 ELAVL1 BTN1A1 ARPC4 CDSN FABP5 ALDOA TKT POM121 CAT POTEE SERPINA12 TUBA1B RPS7 DBT DSG1 DSC1 EEF1D TUBB3 KPNB1 PSMD2 RPL21 CAPRIN1 BANF1 ATP5F1A NME1 HRNR S100A8 KRT17 RPS3 PTBP1 RPL14 CCT8 PRSS3 RPS23 MYL6 ILF2 PFN1 SRP14 KRT13 YWHAQ POF1B HSP90AA1 FABP3

Column: 12943_2021_1485_MOESM1_ESM.xlsx-Table_S4-Table_S4_Genes_differentially_expressed_in_circNEIL3_high_group_compared_with_low_group
Genes (787): CCDC178 CHRNA3 HSPB3 CFAP107 SFTPC GPR157 ITGA1 CD48 FABP5 CMYA5 QRFPR SYT2 TAS2R7 KEL CHRNA5 TAF7L PBK F5 ALPK2 ATP8B1 SNORC GNLY F13A1 RUNX3 SLAMF1 DRD2 CKAP2L TPPP ENPP2 ACTN1 CNN1 KIF15 ABCA2 NRGN ALDOB ONECUT2 TSPAN18 IL18RAP RASSF10 SH2D1A FER1L5 PHLDA2 PRR15 L1TD1 CHI3L1 MGARP SPATC1 IQGAP3 HSPG2 EPCIP ST14 ANKRD22 OCA2 TRPV6 THBS4 GALNT5 RNASE1 ASPA STX11 TRAPPC3L FA2H KCNK7 CXCL14 SLC6A20 ATAD3C VAV3 FCMR PLEKHH1 SIRPD BEND2 GALNT8 ESM1 PYHIN1 P2RY8 CBLN2 CENPF CARNS1 MYO1B SIGLEC5 TSPAN1 CHI3L2 RAPGEF3 EPHB2 ELOVL2 AREG ANO1 WDR62 CALCR CERCAM KIF14 FCGR3B MISP AHSG FPR1 TEC COL14A1 PIK3R3 NCAPG CDC25C FCRL3 ADAMDEC1 GPR183 BTBD18 SGCZ CPAMD8 EBF2 UGT1A9 PLVAP PTPN22 MAP6D1 KIF18A LIPN SH2D6 DCD CCDC169-SOHLH2 ZACN FN1 STC1 SPAG17 SACK1B TFPI GPR156 CHN2 TPPP2 PPBP PLEK2 MYO5B SERPINA12 COL5A1 ADGRE1 CHRDL2 ONECUT1 RAD51AP2 CEMIP ADARB2 ECSCR CFH CRABP1 BOK RAB6C KISS1R GALNT14 ERFE IGF2BP2 LVRN NDNF MPZL3 IL1B FCN3 KIF4A PLPP2 SPINK8 SLC31A2 SIMC1 NAT2 KLF1 FOLH1 KLRB1 DAB1 TCIM CCR6 DMBX1 ADGRD2 NSUN7 CENPE PPP1R14A CDKN1C GNG12 OIP5 OSR1 TKTL1 MCUB SP7 EPHA5 COMMD3-BMI1 AGTR1 LY9 SHISA3 IQCJ SHCBP1 LANCL3 ITK MOXD1 PCDHGA5 FOSB NKX3-2 SMOC2 LGI3 STAP1 ARHGEF37 VGLL3 WNT5B CHP2 P2RY10 COX7A1 CD69 ACTL8 SIX6 KLHL14 PMFBP1 JAK3 IDO1 HOXB2 PLAC8 NGFR SPAG8 OSTN TMEM144 RAB38 BANK1 GMNC PAPPA ABCB4 SLC24A4 NIPAL4 PTGER2 OR51E1 PI15 PCDHGB4 SIX3 CNP MIEF2 SPDYE5 SLC39A14 NLRP2 FBN3 LAMA2 HGD DNAH2 IGF2BP3 MTURN PCOLCE2 MEDAG CHAD PLCL1 LAMC3 PXDNL GLRA2 TFPI2 LDB3 ANLN SYNJ2 ERMN CFAP20DC CTXN3 PAIP2B CDCA2 LXN PTGFRN SPOCK3 CDH6 MAML3 ANGPT4 POSTN SPDYE2 SLC28A3 MOG SLAMF7 NCF1 PCDHGA7 IGLL5 ASPN TP53TG5 PDGFD APCDD1L SLC6A15 UNC5D CIMIP2A CD58 HS3ST3B1 CSTA LGR6 GTSE1 MOBP MCOLN3 NXF2 SMIM32 ANGPTL7 SELP KANK4 ARSJ TNFAIP6 TMEM26 DSC3 LYZ CA3 DUSP5 COL25A1 MT1X BAIAP3 RNF175 UGT1A7 PAQR6 HOXD1 SMCO2 COL1A1 OLFML2B PDE11A CNTD1 GTF2A1L SDC1 VDR SRGN LMTK1 CARTPT MYZAP BCL2A1 DLX6 NEK2 PDE5A TMEM125 CYP27B1 CHADL SUSD2 NPSR1 FLG2 SKAP1 NPPC AKR1B15 TGFB2 OGN MT2A IQANK1 EBF3 CFI ZNF560 CLCA4 HOXA10 KCNK12 GUCA1A SAA1 SPDYE3 IL31RA SPATA31G1 ASS1 WNT4 SYNE4 ZNF99 ATG9B IBSP ERLN NR4A3 SPON2 COL8A1 FCN1 DLX5 CAPN13 CAPN9 GATA3 BEST1 SLCO1A2 CNDP1 BLM FOXH1 NEUROD1 ASPM DIRAS3 DNAJC1 LZTS1 ST20-MTHFS NMNAT3 ACOT12 BLID HEMGN BEND4 ITGAD GRIK1 PLAUR KLRK1 SLC14A2 CHSY3 TBX6 C1orf210 SMIM5 UGT1A10 TACC3 IP6K3 PRMT8 CACNG5 HOXC10 COL9A1 RERG CCN4 RARRES2 SMAGP SCX COL4A1 MALRD1 CA7 FCER1A EFNA5 RNASE13 LRP2 DLGAP5 MPZL2 PLPPR4 AGPAT2 HRCT1 BUB1 DPYD HAMP OR4N4 KLK6 NNAT CAPN5 ZYG11A GRB14 GJC2 SIM2 NRIP2 SLC45A3 CD6 GAS2L2 LILRB3 MAL MYH7B GJB1 PTGS2 CEP55 APOL4 LEF1 TRIM58 PRSS54 OSBPL10 CFAP126 GAP43 POLQ SEMA3A CST7 DOK2 FLT3 APOBEC3A CRH CITED1 MOCOS CDC42EP2 MAP3K15 ZNF474 PMEL AQP9 SLC5A11 DNAJB7 ADAMTSL3 ADAMTS3 GREM1 THSD7B TNFRSF10C CXCL8 ECEL1 SGO1 TENM1 LEMD1 SELE OIT3 ADGRE3 GRM8 WNT6 PCDHGA2 ZNF679 DACH2 SHISA2 DPP4 RHO ADAP1 CPZ AQP1 DRAXIN CIROZ COL4A2 HLA-DRB1 KIF26B HPGD KIAA0040 SPTLC3 PTPRO NUSAP1 NFAM1 ATF7IP2 MSR1 CDH7 SRY CCR7 NUP62CL ICAM5 REG4 MT1E FBP1 ALDH1A3 CD101 CHRNA9 SEC14L5 RDH10 BUB1B POU4F1 MBNL3 STAC ALOX5AP PLA2R1 LY96 MAP3K7CL BMP5 LOXL1 SERPINF1 TMEM171 HOXA6 SLIT2 FGFR3 MAG POF1B OPALIN ZNF696 TDO2 HHATL PLA2G4A TMEM255A CYP17A1 SEMA3B PLP1 DNAH17 CREB3L4 COCH RNF222 STC2 CCNB2 RHOD S100A1 SEC24D ITIH2 LMO1 DAZL TNFRSF10D SKAP2 MUC6 FAM3D CYP26B1 CDK1 MNX1 CD244 SLC14A1 FSIP2 CBLC DDIT4 HTRA3 GABRD KIF23 ANKRD18A C10orf62 SGK2 KNL1 GSAP SSTR1 FAM124A TAS2R46 FEZF1 GALNT3 GPR50 GPC3 IL13RA2 MALL ERP27 ABHD16B ARX HOGA1 TF CYP4F12 SCML4 POPDC3 MEOX2 CLIC6 OLFML1 CTXND1 JAML TRPV5 ADAMTSL5 CYP3A7 HSPB9 NKX2-4 SFRP4 CD96 TCF15 ADGRL4 KLRF1 RGL4 COL3A1 LRRC38 ACTA2 TPH1 PCDHGA9 RAET1E GABRQ POC1B-GALNT4 CR1 SH2D7 AQP5 CTSV PIP5K1B HAL OLFM4 CHST8 ANKRD45 SEC61G SOSTDC1 VIL1 SKA1 CDHR5 C4BPA TMEM278 TRAT1 TRABD2B TAF1L SLC24A2 METTL24 PLBD1 CCND2 PNPLA4 CEP112 EPHA3 ZNF385D TTK ZNF618 CLSPN ICOS RBP3 DBNDD2 LRRC61 CABP1 OCIAD2 SLCO1B3 COL1A2 RPE65 TREH TMEM63A SGCA CLDN14 S100A8 HAPLN2 SERPINE3 DAO RBM47 VGF DNAI2 COL15A1 CD22 ACKR5 SYCE1L EPHA7 DMRTA1 IFNA13 C10orf95 COXFA4L3 EXOC3L2 ARHGEF28 TMEM71 IQGAP2 SUSD1 ADGRG5 WIF1 DEPDC1 DMBT1 SLC4A9 NLRP14 TNFSF13B TTN XG ACTG2 CHRNA6 TMEM235 HOXD13 TRPM8 LHCGR SLC34A2 EREG CHRNB4 DNAH14 SVIL SELL PLEKHB1 CPNE8 GPR26 HSH2D NKAIN2 TXK NDRG1 KCNK5 ECT2 CEACAM3 TRPV4 CYB5R2 MYH11 OR9A2 SPATA16 CIMIP2B NKX6-2 ITGA4 NOX4 NKX2-8 CALB2 EGR2 IL17D IL5RA SERPINB7 DUOX1 S1PR5 SH3TC2 PDLIM1 PITX2 FMOD TSSK4 ADAMTS4 CNTN2 ST18 MMRN1 JCHAIN DOK7 SLC9A3 RBM20 NRK NR5A2 GPR62 LHX1 ITGA8 MYO3A C7 AKR1C1 MBP DYDC1 C4orf51 ERCC6L GLRA3 CD300LB ADAM12 PTGER3 PRDM13 OR1J4 GALNT15 PAQR8 MPPED1 CARD16 LILRB5 SLAMF6 FBLN1 GPIHBP1 NR4A1 SH2D4A HSPA1A FBLN2 CLMN SLC38A11 ROR1 ESCO2 SEMA5A CD3G DRD3 SERTM2 CCER2 RUNX1 CFAP73 MGP GLP1R GPAT3 HSPA2 CYP3A4 SEMA3E NEIL3 RGS22 PAX5 FOXD3 CLEC12A SLC26A9 DYDC2 PLK5 MS4A1 KIF25 SLC5A2 EPHA2 PCSK1 ADM HOXA5 UGT1A8 KIF6 SLN GATA6 PARM1 MKRN2OS ENPEP CYP4F3 HEPN1

Column: 12943_2021_1485_MOESM1_ESM.xlsx-Table_S9-Table_S9_The_detailed_qRT-PCR_primers_used_in_this_study
Genes (10): GAPDH CD163 TGFB1 NEIL3 CCL2 CD274 TNF ARG1 IL10 CCL5
